Paper: PMC3571921
Gene lists read by software from the paper's tables and supplementary files (Rummagene). Names were converted to human gene symbols, whatever the organism studied; row order is not kept.

Column: 1471-2105-14-32.nxml--Unnamed_0
Caption: the relative confidence intervals for kinetic parameters compared to the full kinetic model (Figure **2**)  Estimated parameter values and confidence intervalsPTSPGIPFKALDOTPIGAPDPGMPGKENOPYKPDHPPCG6PDHGNDRPIRPETKT1TKT2TALA
Genes (10): GAPDH H6PD PDP1 PHKA2 PTS RPE RPIA TKT TKTL1 TPI1
